Paper: PMC5430885
Source: Rummagene, which extracts columns of genes from supplementary tables. Genes are given as human symbols even where the study used another organism, and not in the table's order.

Column: 41598_2017_841_MOESM6_ESM.xls-Glucose_or_GLP1_regulated_sites-Unnamed_84
Caption: by both GLP-1 and glucose along the period of treatment (Fig. 2B, Supplementary Table **S5**)  Supplementary Table S5
Genes (44): NCBP1 BRAF CAD CYLD TBC1D4 CDK16 MFF KIF3A HDAC4 RFC1 MEF2D CAMKK1 WNK1 SYN1 PDCD4 CTNNB1 PPP1R12B STAT5A GTF2I STIM1 PFKFB3 HSF1 PDHA2 SLC9A1 PKD1 MARK2 PRKACA AKAP12 HDAC9 ULK1 STMN1 TPD52 AKT1S1 SUFU CDK1 PIKFYVE PPP2R5D PPP1R12A KCNB1 PAK1 ARHGEF7 ANKRD28 MAPK1 DBNL

Column: 41598_2017_841_MOESM6_ESM.xls-Glucose_or_GLP1_regulated_sites-Unnamed_88
Caption: by both GLP-1 and glucose along the period of treatment (Fig. 2B, Supplementary Table **S5**)  Supplementary Table S5
Genes (43): EPB41 MAPT BRAF ANKRD28 NUP98 GTF2I WNK1 CDK1 PIKFYVE PRKAR1A EEF2 TPD52 CAMKK1 STAT5A PFKFB3 PDE4D RAP1GAP NCBP1 KIF3A SLC9A1 PRKACA PRKD1 PDCD4 TBC1D4 PDHA2 PRKCB HDAC4 LCP1 MAPK14 EEF2K CRHR1 PPP1R12B ETV6 CDCA8 ABI1 CDK16 MFF CAD DBNL RBL2 CIC SUFU STMN1

Column: 41598_2017_841_MOESM2_ESM.xls-Class_1_sites-Unnamed_92
Caption: resulting the identification of 30,664 phosphorylation sites on 5,288 proteins (Fig. 1D, Supplementary Table **S1**)  Supplementary Table S1
Genes (371): KCNB1 CDK2 G3BP1 ITGB1BP1 CDK7 MYLK HDAC3 STX1A MEF2D RIC8A CCND2 HMGCR STAT5A CREB1 CACNB2 MEF2A HDAC2 HDAC5 NR2C2 ARHGEF2 MYH9 MAP3K3 MYO5A BUB1B PGAM1 MFF ROCK2 PDE3B ERF L1CAM AKT1S1 STAT1 APC MED1 NME3 PSMA3 RPS6KA6 PTPRA FLCN HDAC4 CCDC88A ARHGEF7 SSRP1 YY1 STAT3 RYR2 CTNNA1 CEACAM1 STAT5B ARHGAP35 CDK5R1 PLCB1 TPD52 PRKCD NDRG1 BRF1 PPP1CA PPP2R5A GFPT2 PDHA2 EP300 GIT1 PIK3C2A WWC1 SLC2A2 ATP2A2 CASP2 MAP1B BCL2L11 PKN2 PXN PEA15 KLC2 PARD3 ECT2 SLC12A5 UBE2I LIPE MTMR2 CERT1 CLK2 RPS6KA4 FZR1 VAMP4 PDE3A ARHGAP24 ELF4 DPYSL2 ANKRD28 KLC1 TFEB PIKFYVE GRIP1 DNAJC5 GPSM2 HDAC7 ATM BID ZC3HAV1 PRKCE RNF2 PTEN NPM1 GSK3B NOLC1 E2F1 KHSRP CAMKK1 MCM2 TWIST1 SORT1 CTPS1 PDCD5 NEDD4L IRS2 DNM2 CTNND2 ADAM17 PDLIM4 DYRK1A USP8 UBTF NEK3 VASP KHDRBS1 ATXN1 IRS1 NPY1R PAK1 STMN1 SH3RF1 ERRFI1 SUFU HMGB1 ABCF1 GTF2F1 SLC12A2 CACNA1C MCM4 ARAF CTPS2 CAMK2B HDAC9 HDGF MAPRE3 PPP1R12A MARK2 CDC5L SRPK2 PIP5K1B CUX1 CTNNB1 ITPR1 JAK2 FXR1 PKD1 TRAF4 OPTN MAPK3 RPS6KA3 FOXO3 PAK4 RFC1 ANP32B TSC2 CCNE1 GRK2 FOXM1 PLCL1 DBN1 SLC9A1 NIFK ADAM22 PAK3 DLG1 ISCU KSR1 DCP1A PDK1 PACS2 SMPD3 WASL PRKCB DBNL HCN4 RPS6KA5 CAMKK2 PLCB3 PFKFB2 KIF3A PDX1 FLII CRMP1 NCOR1 VDAC1 GPHN IREB2 LIG1 PKN1 NSFL1C CAMK2A CDK5 SF3B1 CRHR1 RAPGEF2 PARVA SIPA1L1 POLR2A FLNA TRIM28 PEBP1 MARK1 UPF1 MAP3K5 STIM1 MNX1 CDK9 TBC1D4 GORASP2 HDAC1 AP2M1 PAK2 MRTFA TACC3 XRCC1 SLC25A4 TCF3 ETV1 TNIK CILK1 ARHGAP12 ATP1A1 RGS3 WDR77 PGRMC1 KCNQ1 ZC3HC1 INCENP CDK1 NUSAP1 CYLD WNK1 EZH2 PRDX1 MDM2 LRP6 ACE PPP1R1B ARRB1 ULK1 KCNH2 SOS1 PAK6 HDAC6 GTF2I CKAP4 ARC SRSF1 ELK1 CBX3 RPLP2 SUPT5H SQSTM1 AKAP13 SIK2 BAD ADD2 SSH1 NOP58 PDE4A SLC4A4 NEDD1 PPP2R5D CACNA1B SKAP2 STMN2 DPYSL3 CELF1 GEM CDC25C OSBP TOPORS TLE1 MAPK1 RPS3 MARCKS KAT7 SIRPA MCM3 MYH10 NFATC1 BEX1 CDK16 AGO2 PTPN6 PTPN1 EXOC7 PRKCA EDC3 HMGN1 SMC3 MAP2 PFKFB3 GSK3A SF1 PRKACA RABEP1 ITGA3 MAPK8 FOXK2 SSTR2 MAP9 BRAF LRP1 EPS8 KIF23 POLD3 HSP90AB1 MAP2K4 CLOCK NCOA3 CRTC2 SLC38A3 F2RL3 CDC6 ENSA NME1 NDEL1 AKAP12 PDHA1 PPP1R12B AMPH FOXO1 SH3BP4 PCYT1A TBC1D1 RAN ARFIP1 CAMK2D HMGN2 HMGA1 REEP4 MAPK7 HSF1 MAPK9 ADD1 METTL1 KIF22 PDCD4 BAZ1B SP1 STK3 LIN9 MYO6 NCBP1 MAP4 STK26 PTK2 RCC1 H2BC21 CCDC6 H2AX MOB1B TPPP PIP5K1C GYS1 CAD RCAN1 RAF1 SYN1 NUP153

Column: 41598_2017_841_MOESM2_ESM.xls-Class_1_sites-Unnamed_96
Caption: resulting the identification of 30,664 phosphorylation sites on 5,288 proteins (Fig. 1D, Supplementary Table **S1**)  Supplementary Table S1
Genes (343): MAPT HDAC5 RPS3 CRMP1 NPM1 DCK KIT MCOLN1 STAT3 MEF2A ZC3HC1 CCDC88A PPP2R5A RAD9A ERF BRAF NEDD1 MFF DCX MRTFA ATF2 DPYSL2 ABCF1 GSK3A HDAC1 CANX OSBP RPS6KA6 ELF4 XRCC1 RCC1 RGS3 STARD10 EEF1D PARD3 MCM3 YY1 MYH9 KIF3A CERT1 CELF1 PDHA2 ARFIP1 PKN1 SSH1 PAK2 NCOA3 STK38 WNK1 HDAC2 PIK3C2A FYN MAP9 MAP2K4 SLC12A5 PTPN6 ARHGDIA HSP90AB1 MAP3K5 MYO6 RAB3IP AP2M1 RAPGEF2 ISCU ETV1 POLD3 PPP1R12A MAP3K3 SMC1A PACS2 PGAM1 SLC12A2 AKT1S1 NUSAP1 NME1 ENSA GAB1 KCNQ1 E2F1 SMAD3 KHSRP CRTC2 ARHGAP35 G3BP1 APC HNRNPD NME3 ANP32B NFATC1 PRKCA PFKFB2 GTF2F1 NUP153 SSRP1 RPTOR PLCB1 SLC4A4 PHB2 RAF1 ARHGEF7 PRKCB KLC2 LMNA PFKFB3 SLC25A4 PPP1R9B RIN1 CDK7 EDC3 RFC1 PI4KB LRP1 FOXM1 CTPS2 DNM2 MITF FLII TWIST1 DAXX HTT WEE1 SSTR2 RAP1GAP RBL2 LIN9 NCOR1 STK3 CALM1 MOB1B CIC HDAC7 TPPP CSNK1E ROCK2 SMC3 NUP98 EP300 REEP4 EPB41 SUPT5H PDE3A AKAP13 FZR1 AGO2 STK26 DNAJC5 BCL10 CFL1 TBC1D1 PAK6 PRKD1 DNM1L MAP2 PRKCE IRS1 PDCD4 HMGN1 CTPS1 PKD2 HNRNPK RAN HMGA1 AKT1 NUMA1 SF1 RUNX1 CDK16 BCR ANKRD28 FLNA CDK9 KCNH2 PDPK1 CAMK4 CASP2 CLOCK CDK1 RCAN1 EEF2K SRC LMTK2 ITGA3 CBX3 ARHGAP24 KAT7 CTNNA1 GFPT1 CHEK1 NR3C1 MAP4 GYS1 HNRNPC NDRG1 TBC1D4 WDR77 CCDC6 CTNNB1 CREB1 NCBP1 ARAF RET CARHSP1 PDHA1 HMGB1 RNF2 CAD CKAP4 POLR2A ACE EIF2S2 INCENP CAMKK1 PKN2 PALLD RAB11FIP2 ADD2 GEM SMN1 LRP6 FOXK2 CAMKK2 DBNL TNIK ARID4A CTTN SFPQ FXR1 NOP58 ITGB1BP1 BAIAP2 SIPA1L1 EIF3H ELK1 STMN1 VDAC1 PRKAR1A PGRMC1 ETV6 ADAM22 RPS6KA1 TPD52 UBE2I TLE1 EZH2 PRKACA PTEN LCP1 CBL SLC9A1 BCL2L11 L1CAM RABEP1 CDC6 TAOK3 PTK2 STIM1 FOXO3 DLG1 IREB2 MAPK6 HDAC4 ABI1 SORT1 SUFU FOXO1 CUX1 H3C1 SMAD1 MARK2 MYH10 CRHR1 GPSM2 PRKAR2B NEDD4L MEN1 HMGN2 CDCA8 LIG1 NSFL1C ZFP36L1 TSC2 PAK4 PRDX1 NF1 RBL1 MAPK14 TP53BP1 BUB1B MAPK8 HNRNPL HDAC3 RPS6KA4 MTMR2 CLIP1 JUN TLN1 ADD1 SP1 PTGES3 METTL1 PDCD5 CDC5L OPTN CDC25C DBN1 ECT2 SOS1 ANAPC1 CACNB2 PPP1CA GTF2I SNAP91 WWC1 TACC3 TOPORS PARVA NCOA2 MAPK4 BAZ1B SF3B1 GAB2 DROSHA MYLK H2AX MAPRE3 KIF22 DPYSL3 MCM2 F11R PDE4D PTPN1 PIKFYVE SH3RF1 STAT5A TRAF4 PAK1 RPS6KA3 CDKN1B EEF2 SQSTM1 PPP1R12B NIFK PIP5K1C

Column: 41598_2017_841_MOESM2_ESM.xls-ambiguous_sites-PROTEIN
Caption: resulting the identification of 30,664 phosphorylation sites on 5,288 proteins (Fig. 1D, Supplementary Table **S1**)  Supplementary Table S1
Genes (45): HCN4 CKAP4 MAP4K1 CACNA1D YY1 LIPE ARHGAP35 HDAC5 CILK1 PKN2 CREB1 MAF1 BAG3 NACA APC SUPT5H IRS1 MDM4 POLR2A CRTC2 EPRS1 PTEN TSC2 CACNA1B DYNC1I1 HDAC4 BCL2L11 DAP SLC23A2 REM2 CDC25B GIT1 HDAC2 STAT5A NUP153 ARAF SPTBN1 KIF23 PDE11A HDAC7 BAD ELF4 GIT2 PAPOLA MAPK1

Column: 41598_2017_841_MOESM2_ESM.xls-ambiguous_sites-GENE_SYMB
Caption: resulting the identification of 30,664 phosphorylation sites on 5,288 proteins (Fig. 1D, Supplementary Table **S1**)  Supplementary Table S1
Genes (36): CREB1 PLA2G4A CBL POU2F1 GIT1 APC BAG3 ABL1 HDAC2 PA2G4 EPRS1 GIT2 MAF1 ELF4 SUPT5H SMAD1 ARHGAP35 DEPTOR SPTBN1 NACA DAP MAP4K1 HDAC4 YY1 CKAP4 HDAC5 POLR2A PKN2 PTEN PDE11A ARAF BAD HTT CFL1 CRTC2 NUP153

Column: 41598_2017_841_MOESM7_ESM.xls-all_regulated_sites_txt-Unnamed_65
Caption: Fig. S4, and compared this value with the ratio HGLP1/LGlc (Fig. 3B, Supplementary Table **S6**)  Supplementary Table S6
Genes (45): PLCB3 ADAM17 HDAC5 CDK16 ARHGEF7 LIPE BEX1 CAMKK1 ARHGAP35 TPD52 MAP9 MYO5A PDE4A AMPH SYN1 ENSA NCBP1 RAPGEF2 PDHA2 CCDC88A ARFIP1 NFATC1 ATP1A1 STMN1 NOLC1 STIM1 NEDD1 DBNL PLCL1 ANKRD28 PPP2R5D VASP MEF2D MYLK AGO2 MAPK1 PRKCE CAMK2B TPPP EXOC7 AKT1S1 WNK1 PDCD4 CAD CYLD

Column: 41598_2017_841_MOESM7_ESM.xls-all_regulated_sites_txt-Unnamed_69
Caption: Fig. S4, and compared this value with the ratio HGLP1/LGlc (Fig. 3B, Supplementary Table **S6**)  Supplementary Table S6
Genes (32): PDHA2 TPPP ANKRD28 NFATC1 NEDD1 MAP9 AKT1S1 MYLK SMAD1 CAD PDE4D MAPT RAPGEF2 RAP1GAP DBNL RPS6KA1 ARHGAP35 LCP1 ENSA PPP1R9B CDK16 STMN1 WNK1 HDAC5 AGO2 PDCD4 CCDC88A NCBP1 EEF2 ARFIP1 TAOK3 TPD52

Column: 41598_2017_841_MOESM5_ESM.xls-Sheet1-Unnamed_97
Caption: regulated by glucose during the process of insulin secretion (Supplementary Fig. S3D, Supplementary Table **S4**)  Supplementary Table S4
Genes (38): RFC1 HSF1 BRAF NCBP1 MARK2 KIF3A MAPK1 MEF2D GTF2I PDHA2 PDCD4 ULK1 PKD1 PPP1R12B AKAP12 TBC1D4 ANKRD28 CAD ARHGEF7 MARK1 TPD52 PDHA1 STAT5A SLC9A1 SP1 MFF MAPK3 BCL2L11 CDK1 DBNL PAK1 KCNB1 HDAC4 AKT1S1 PRKACA SYN1 WNK1 CLK2

Column: 41598_2017_841_MOESM5_ESM.xls-Sheet1-Unnamed_101
Caption: regulated by glucose during the process of insulin secretion (Supplementary Fig. S3D, Supplementary Table **S4**)  Supplementary Table S4
Genes (38): STAT5A WNK1 ABI1 MAPK14 PRKACA PDE4D PPP1R12B PRKAR1A CAD EEF2K CDCA8 MAPT MFF CDK1 KIF3A EPB41 LCP1 RBL2 PRKD1 ETV6 PDHA1 BRAF TPD52 TBC1D4 MAFA GTF2I HDAC4 DBNL NUP98 EEF2 NCBP1 PRKCB SP1 PDCD4 SLC9A1 ANKRD28 CIC PDHA2

Column: 41598_2017_841_MOESM9_ESM.xls-Sheet1-Unnamed_4
Caption: kinome were regulated by GLP-1 (LGLP1), glucose (HGlc), or their synergy (HGLP1) (Supplementary Table **S8**)  Supplementary Table S8
Genes (181): GAK HIPK3 CIT TESK2 MAP3K3 MAPK7 KSR1 HUNK EIF2AK2 NTRK3 PIK3R4 LMTK2 TTBK1 MAPK1 CAMKK1 CAMKV MAP3K20 GRK2 MAK MAPK8 LYN TESK1 PRKAA2 EIF2AK3 RPS6KA6 MAP3K1 PKD1 PAK6 CDK10 ABL2 MYLK RPS6KB2 MAPKAPK5 CDK14 SGK3 CDK2 CDK9 PRKAA1 FGFR4 PNCK PAK4 ABL1 PINK1 ARAF SRPK2 RAF1 MAST4 HIPK2 KSR2 MAP3K10 MAP3K9 AKT3 PAK3 GCK ACVR1B VRK3 ULK1 SNRK CSNK1A1 TAOK2 MST1 RPS6KC1 STK10 BRSK1 KIT MARK4 CDK17 MELK ULK3 SRPK1 RPS6KA3 CDC42BPG RPS6KA5 BRSK2 CDK4 MARK3 CLK2 RPS6KA4 PTK2 NEK4 PTK2B RPS6KA1 MAP2K4 FYN MAPK3 CLK4 SCYL3 DCLK2 AKT1 FLT3 BMP2K LATS2 BUB1 CDK12 STK11 CDK18 PKN3 DAPK1 GSK3A NRBP2 BUB1B GRK6 RIPK1 PKN1 PAK2 MASTL STK17B CDK5 MAP3K4 CDK16 CDK7 PAK5 CDKL5 DCLK1 AURKB CHEK1 MET PDK1 DYRK1A AKT2 OSR1 DYRK4 BRAF TLK2 DAPK3 MKNK2 LIMK1 CASK MAP4K5 PSKH1 PAK1 MAPK9 RIPK4 TNK1 PKN2 AAK1 ROCK2 ULK2 CAMKK2 SLK TNK2 TNIK ROCK1 MAP2K2 HIPK1 PKD2 MARK2 STK3 MAP4K4 RET CDK11A EIF2AK4 MINK1 MAP3K2 SPEG INSR JAK2 PBK SRC NEK9 CLK3 PASK STK32C IGF1R NEK5 TBK1 STK24 HCK RIPK2 TLK1 MAST2 CDC7 GRK5 MAP3K11 MAST3 DYRK1B SCYL2 ACVR1 MARK1 GSK3B STK38L

Column: 41598_2017_841_MOESM9_ESM.xls-Sheet1-Unnamed_66
Caption: kinome were regulated by GLP-1 (LGLP1), glucose (HGlc), or their synergy (HGLP1) (Supplementary Table **S8**)  Supplementary Table S8
Genes (60): PKD1 MARK2 PRKCE MAPK1 CDK1 PKN2 PAK3 MAP3K3 ARAF PKN1 PRKACA MAPK7 SRPK2 STK3 TNIK CDK7 NEK3 MYLK PRKCB PAK6 CLK2 BRAF STK26 PRKCA CAMK2A PAK1 GSK3B BUB1B RPS6KA6 CAMKK1 ROCK2 PTK2 CAMK2B CDK16 MARK1 WNK1 CAMKK2 CDK9 KSR1 MAPK3 CDK5 RAF1 PDK1 RPS6KA3 CDK2 RPS6KA5 MAPK9 CAMK2D GRK2 PRKCD MAP2K4 JAK2 RPS6KA4 DYRK1A GSK3A CILK1 MAPK8 PAK2 PAK4 ULK1

Column: 41598_2017_841_MOESM8_ESM.xls-Sheet1-Unnamed_61
Caption: regulators and effector proteins functioned directly in the exocytosis process (Fig. 5, Supplementary Table **S7**)  Supplementary Table S7
Genes (15): PRKCE EXOC7 PPP2R5D PDHA1 KCNQ1 MYLK ENSA KCNB1 PLCB3 CAMK2D CAMK2B ARFIP1 MYO5A PDHA2 PDE4A

Column: 41598_2017_841_MOESM4_ESM.xls-Class_1_sites-Unnamed_130
Caption: by amino acids in cell culture (SILAC) strategy for quantitative phosphoproteomics studies (Supplementary Fig. **S3**)  Supplementary Table S3
Genes (206): L1CAM KAT7 WNK1 STX1A DEK PRKCD MCM4 PDHA1 DYRK1A KIF3A SMC3 HDAC6 CBY1 E2F1 PTPRA HDAC1 RNF2 MARK2 RCAN1 AKT1S1 SP1 TRAF4 CTNNA1 TCF3 LATS1 RAF1 MEF2D BAD WASL CDK1 REEP4 PRKCE HSF1 TBC1D4 MFF PDE4A BID PDLIM4 WDR77 STAT1 EPS8 RABEP1 KIF22 GTF2F1 ARHGEF7 RPS6KA3 RPS6KA4 PPP1R12A MCM3 AGO2 PPP1R12B ULK1 ABCF1 LRP1 WASF1 INPPL1 DNAJC5 PAK6 PDCD4 NCBP1 CDK16 PFKFB2 USP8 ARC STMN1 MARK1 NDRG1 TPD52 CYLD CRMP1 FOXO1 ZC3HC1 CTNNB1 CTPS1 FOXO3 DCP1A PPP1CA NSFL1C ARRB1 STAT3 GSK3A CCDC6 PDE3B IRS1 CAD MAP3K3 TOPORS RCC1 PDX1 PAK2 SSH1 TRIM28 AP2M1 MAP1B ADAM17 YY1 RPS6KA6 RAPGEF2 G3BP1 RPS3 HDGF PIKFYVE ADD1 STIM1 CAMKK2 NFATC1 CDK2 PFKFB3 CTPS2 SIRPA HDAC2 IRS2 MAPK7 PKD1 SMPD3 HDAC9 AKAP12 CREB1 EZH2 KHDRBS1 TSC2 CDC37 OSBP REPS2 MCM2 NME1 LIPE MYH9 ATP2A2 HMGCR PDK1 KCNH2 PAK4 SLC9A1 MAP2 SF1 KLC1 PDCD5 MAPK3 VAMP4 PPP2R5D SOS1 ATXN1 KLC2 FOXK2 CAMKK1 CHD4 EDC3 TFEB DBNL ISCU XRCC1 ARHGEF2 RPLP2 FLCN HSP90AB1 TKT DPYSL3 RFC1 NPM1 PCYT1A MARCKS PDHA2 STAT5A MAPK1 DBN1 KCNB1 DPYSL2 ELF4 BRAF PGAM1 PSMA3 MNX1 ANKRD28 H1-4 NOP58 SUFU BCL2L11 PARD3 ITPR1 CRY2 SF3B1 MAX SLC12A2 PXN HDAC4 POLR2A GYS1 NEDD4L MRTFA STAT5B GIT1 PAK1 PGRMC1 VDAC1 SYN1 ADAM22 PRKCA ANP32B GTF2I PKN2 CBX3 SYNE1 PRKACA FLII GORASP2

Column: 41598_2017_841_MOESM4_ESM.xls-Class_1_sites-Unnamed_134
Caption: by amino acids in cell culture (SILAC) strategy for quantitative phosphoproteomics studies (Supplementary Fig. **S3**)  Supplementary Table S3
Genes (196): AKT1S1 G3BP1 ARHGEF7 EDC3 NFATC1 RAP1GAP MAPK14 RAD9A FOXO3 TK1 FOXK2 NOP58 PGRMC1 MCM2 RBL1 PGAM1 OSBP MAFA MAX EEF1D CDC37 EZH2 E2F1 AP2M1 LATS1 ABCF1 PKN2 MAPK4 MFF LCP1 HDAC1 GYS1 RAB3IP TOPORS CCDC6 CALM1 PPP1R12B CBX3 PDCD4 NPM1 CTPS1 CDCA8 EEF2K DSTN MAP3K3 SOS1 FYN YY1 RPS6KA4 RBL2 SMAD2 DPYSL2 RPS6KA6 NDRG1 NSFL1C PDHA1 KCNH2 ZC3HC1 CDK1 SF3B1 KAT7 EPB41 BAIAP2 RCC1 NME1 MRTFA STMN1 INPPL1 PALLD SLC12A2 EIF6 PIKFYVE REEP4 HNRNPK DBN1 DEK KLC2 PRKAR2B PRKCE HSP90AB1 RABEP1 TRAF4 RAPGEF2 DNAJC5 SLC9A1 SF1 NUP98 NR3C1 TSC2 CAMKK1 ADD1 PARD3 STAT3 ETV6 HNRNPD RCAN1 STAT5A DNM1L EEF2 PAK2 TBC1D4 PRKCA ZYX PDHA2 SMC3 SHC1 CTNNA1 CRHR1 SSH1 MAPK7 SP1 EIF4ENIF1 MYH9 KIF22 CTPS2 CSNK1E GTF2F1 PRKACA CARHSP1 GTF2I H1-4 SRC PI4KB PTGES3 FLII BRAF CAD RPS3 CAMKK2 DCX LRP1 WNK1 LMNA KIF3A DBNL RNF2 GFPT1 L1CAM ISCU NCOA2 WDR77 PDCD5 PRKCB VDAC1 ABI1 SMN1 CREB1 MCM3 PRKD1 SMAD3 GSK3A CANX ADAM22 PDE4D PAK6 STARD10 HNRNPC MAPT TPD52 XRCC1 F11R CHD4 BCL2L11 CRMP1 CBY1 PAK4 HDAC4 CIC RAB11FIP2 PRKAR1A JUN AGO2 BCL10 ELF4 DPYSL3 RPS6KA3 CTNNB1 CDK16 IRS1 REPS2 SUFU CFL1 ANP32B PPP1CA FOXO1 ANKRD28 NEDD4L TAOK3 MAP2 NCBP1 RPTOR PFKFB3 HDAC2 EIF2S2 POLR2A PPP1R12A

Column: 41598_2017_841_MOESM4_ESM.xls-ambiguous_sites-PROTEIN
Caption: by amino acids in cell culture (SILAC) strategy for quantitative phosphoproteomics studies (Supplementary Fig. **S3**)  Supplementary Table S3
Genes (18): DNM2 WASF1 CLK2 STAT5A MCM2 POLR2A MAPK1 ARHGAP35 OTUB1 SQSTM1 BAD DYNC1I1 HTRA2 IRS1 SPTBN1 KIF23 GIT1 NCBP1

Column: 41598_2017_841_MOESM4_ESM.xls-ambiguous_sites-GENE_SYMB
Caption: by amino acids in cell culture (SILAC) strategy for quantitative phosphoproteomics studies (Supplementary Fig. **S3**)  Supplementary Table S3
Genes (13): DNM2 POLR2A HTRA2 GIT1 SQSTM1 AKT1 OTUB1 NCBP1 RBL1 SPTBN1 ARHGAP35 BAD MCM2

Column: 41598_2017_841_MOESM3_ESM.xls-Sheet1-Unnamed_86
Caption: well as their cooperation (HGLP1) only moderately modified the INS-1E cell phosphoproteome (Supplementary Fig. **S2**)  Supplementary Table S2
Genes (113): ARHGEF7 ADAM17 BRF1 PFKFB3 SUFU ARFIP1 PLCB3 ATP1A1 EXOC7 CUX1 STMN2 MAPK8 KIF23 NOLC1 DBNL FXR1 TSC2 AMPH BCL2L11 CAMKK2 NEDD4L NCOA3 CAMK2D KCNQ1 PDE3B NDEL1 HDAC9 SLC9A1 RFC1 PDCD4 CAMKK1 TNIK PTPN1 VASP ANKRD28 SLC38A3 NEDD1 CCDC6 INCENP RAF1 MYO5A PIKFYVE POLD3 KCNB1 NCBP1 PRKCD PRKCE BEX1 CAD SLC25A4 ADD2 GIT2 MAP2K4 PPP2R5D MAP9 NCOR1 MYLK ARAF PARD3 AKAP12 BUB1B PLCL1 MEF2D CEACAM1 MAPRE3 CACNA1B CDK9 CAMK2B ENSA HDAC5 PDHA1 RPS6KA5 RYR2 BRAF AKT1S1 PEA15 CCDC88A CDK16 RAPGEF2 ARHGAP35 PDE4A PPP1R12A ERF MOB1B NFATC1 LIPE TBC1D1 WNK1 SSTR2 CREB1 TPPP STMN1 HCN4 MAPK3 WWC1 H2AX AGO2 MAPK1 HMGN1 MCM2 CTNNB1 KIF3A NUSAP1 TACC3 PDHA2 SYN1 STIM1 MFF ULK1 TPD52 KHSRP CYLD SLC12A2

Column: 41598_2017_841_MOESM3_ESM.xls-Sheet1-Unnamed_90
Caption: well as their cooperation (HGLP1) only moderately modified the INS-1E cell phosphoproteome (Supplementary Fig. **S2**)  Supplementary Table S2
Genes (97): WNK1 RPS6KA1 PARD3 TNIK CTTN POU2F1 NCOR1 FXR1 TPPP TPD52 MFF GIT2 MAPK8 WWC1 ARHGDIA BCL2L11 PPP1R12A NEDD1 CUX1 TSC2 CDK16 SLC9A1 NCBP1 BRAF SLC25A4 STK38 AKT1S1 PPP1R9B H2AX TACC3 SSTR2 MOB1B CCDC88A CAMKK1 PIKFYVE ARHGAP35 NFATC1 CACNB2 CFL1 INCENP KHSRP LMTK2 HDAC5 MAPT HMGN1 ABL1 PRKAR1A MAPK14 ERF ARAF POLD3 DCX ANKRD28 PDCD4 PFKFB3 MYLK LCP1 MAP2K4 ABI1 ENSA EPB41 KIF3A TAOK3 NUSAP1 BAIAP2 MAP9 CCDC6 CRHR1 CDK9 KCNQ1 ZFP36L1 PTPN1 ARFIP1 CAMKK2 PDHA1 MCM2 H3C1 NCOA3 SUFU DBNL RAF1 AGO2 HTT RAPGEF2 NEDD4L SMAD1 PDHA2 PDE4D MAPRE3 EEF2 GAB2 BUB1B RAP1GAP STMN1 CIC SLC12A2 CAD
